Paper: PMC10728081
Source: Rummagene, which extracts columns of genes from supplementary tables. Genes are given as human symbols even where the study used another organism, and not in the table's order.

Column: 41467_2023_44228_MOESM4_ESM.xlsx-Supporting_information_Table_1-Unnamed_2
Caption: Source Data
Genes (263): AACS, ABCE1, ABCF1, ACADSB, ACOT1, ACTA1, ACTR3C, ADGRL2, AK4, AKR1C2, AMOT, ANK3, ANKLE2, ANXA6, AP2A1, AP2M1, APOE, ARHGEF2, ARPC4, ATAD3B, ATP4A, ATP5PD, ATXN2L, AZI2, BACH1, BCAP31, BDH2, BRCA2, C17orf75, CAP1, CAPZA1, CCAR2, CDC42, CDK2, CFL1, CKAP4, CLEC16A, CLSPN, CNTNAP5, COASY, COPA, COPB1, CORO1B, CRTAC1, CSAD, CTTNBP2NL, CYFIP2, DAP3, DBNL, DCTN1, DDB1, DDX21, DHRS4, DHTKD1, DHX30, DLG1, DMGDH, DNM2, DPM1, DPYSL3, DSC3, DSTN, EEF1D, EFTUD2, EHD1, EIF3H, EIF3L, ELL, EMC8, ENDOG, ESD, FAHD2A, FAM91A1, FANCA, FBXO45, FIS1, FKBP4, FLG, FMO1, FXR1, GARS1, GART, GCNT4, GDI2, GGCT, GK3, GLO1, GNL3, GRPEL1, GTF2E2, H2AC20, HAGH, HBD, HECTD3, HIP1, HNRNPC, HNRNPH3, HPRT1, HSPA2, HSPA4L, HSPH1, IARS1, ICE1, ICE2, IDE, IDH3G, IGF2BP2, IGLL5, KIAA1549, KRT13, KRT15, KRT80, LACTB, LARP1, LARS1, LCN1, LETM1, LGALS3BP, LMAN1, LONP1, LRBA, LYPLA2, MARK3, MATR3, MCM6, MDN1, MEP1B, MERTK, MIPOL1, MOV10, MSANTD3, MTNAP1, MYL6, MYL9, MYO6, MYOM1, NADSYN1, NDUFS8, NFKB2, NIPSNAP3A, NME2, NSUN2, NT5DC2, NUP210, OSTF1, OTUB1, OTUD5, PABPN1, PACSIN2, PAFAH1B2, PAFAH1B3, PANK4, PARK7, PARP1, PDCD10, PDHX, PDZD2, PIK3C2A, PKD2, PLCE1, PLEC, PLPBP, POLDIP2, PPIB, PRDX2, PRKG1, PRPF19, PRPF8, PRPS2, PRPSAP1, PSMA1, PSMA2, PSMA8, PSMB2, PSMB4, PUF60, PYCR1, RAB10, RAB18, RAC2, RAE1, RAP1B, RBM20, RCC2, REN, RIF1, RPA1, RPL10A, RPL13A, RPL14, RPL15, RPL22, RPL23, RPL23A, RPL27, RPL31, RPS10, RPS11, RPS13, RPS16, RPS19, RPS20, RPS23, RPS24, RPS26, RPS6KA2, RPS7, RPS8, RSU1, RTN4, S100A8, SACK1F, SAE1, SBSN, SCP2, SERPINA12, SERPINB4, SF3B1, SF3B3, SHANK1, SLC25A4, SLC25A6, SLC3A2, SLFN11, SNRNP200, SPRYD3, SRSF1, SRSF9, SSBP1, ST6GALNAC1, ST6GALNAC3, STRIP2, STRN, STRN3, STRN4, SYNCRIP, SYNM, TAX1BP1, TBC1D1, TBC1D4, TBK1, TENM4, TJP2, TMC1, TMED4, TP53, TRA2B, TRIM21, TUBA1C, TUT4, UBR5, UGGT1, VPS35, WDR11, WDR37, WNT16, XIAP, XPO1, YBX3, YTHDF2, ZC3HAV1, ZEB1, ZNF283
